Paper: PMC4976046
Source: Rummagene, which extracts columns of genes from supplementary tables. Genes are given as human symbols even where the study used another organism, and not in the table's order.

Column: v1.xml-Table_2-Nearest_gene_s
Genes (17): BST1, SNCA, MAPT, LRRK2, STK39, GPNMB, CCDC62, GCH1, DDRGK1, MCCC1, GBA1, SIPA1L2, RIT2, INPP5F, FGF20, TMEM175, VPS13C

Column: v1.xml-Table_4-GENE
Genes (9): LRRK2, GBA1, PLA2G6, PRKN, GIGYF2, PINK1, SYNJ1, FBXO7, DNAJC13
